Paper: PMC10009110 (part 4 of 4)
Gene lists read by software from the paper's tables and supplementary files (Rummagene). Names were converted to human gene symbols, whatever the organism studied; row order is not kept.

Column: Table_1.XLSX-Genes_no_dups_alphabetical-Unnamed_57; Table_1.XLSX-Genes_with_dups_alphabetical-Unnamed_57
Caption: and among those, 5% have ASD, 5% have intellectual disability, and 2.5% have epilepsy (**Supplementary Data**)  Click here for additional data file
Genes (993): CATSPERQ, CDC50A, CNOT12, CRIPTO3, FASTKD4, FYRD1, IFT56, IFT70A, NCOR2, SLC38A12, SLC9D1, SPMAP2, TAAR1, TAAR2, TAAR5, TAAR6, TAAR8, TAAR9, TAB3, TAC1, TACC1, TACC3, TACR1, TADA1, TADA2A, TADA2B, TAF1, TAF10, TAF11, TAF13, TAF1B, TAF1C, TAF1L, TAF3, TAF4, TAF5, TAF6, TAF6L, TAF7, TAF7L, TAF9, TAF9B, TAFA1, TAFA3, TAFA4, TAFA5, TAFAZZIN, TAGAP, TAGLN, TAGLN2, TAL2, TALDO1, TANC1, TANC2, TANGO2, TANGO6, TAOK1, TAOK2, TAPBP, TAPBPL, TARDBP, TARP, TARS1, TARS2, TARS3, TAS1R1, TAS2R1, TAS2R10, TAS2R13, TAS2R14, TAS2R16, TAS2R19, TAS2R20, TAS2R3, TAS2R30, TAS2R31, TAS2R38, TAS2R39, TAS2R4, TAS2R40, TAS2R41, TAS2R42, TAS2R43, TAS2R46, TAS2R5, TAS2R50, TAS2R60, TAS2R7, TAS2R8, TAS2R9, TASL, TATDN1, TATDN3, TAX1BP1, TAX1BP3, TBC1D10A, TBC1D10B, TBC1D10C, TBC1D12, TBC1D13, TBC1D14, TBC1D15, TBC1D16, TBC1D2, TBC1D20, TBC1D21, TBC1D22A, TBC1D24, TBC1D25, TBC1D26, TBC1D28, TBC1D2B, TBC1D3, TBC1D30, TBC1D31, TBC1D3B, TBC1D3C, TBC1D3D, TBC1D3E, TBC1D3F, TBC1D3G, TBC1D3H, TBC1D3I, TBC1D3K, TBC1D3L, TBC1D4, TBC1D7, TBC1D8, TBC1D8B, TBC1D9, TBC1D9B, TBCB, TBCD, TBCE, TBCEL, TBCEL-TECTA, TBCK, TBK1, TBL1X, TBL1XR1, TBL1Y, TBL2, TBL3, TBP, TBR1, TBX1, TBX10, TBX18, TBX19, TBX20, TBX22, TBX6, TBXA2R, TBXAS1, TBXT, TCAF1, TCAF2, TCAP, TCEA2, TCEAL1, TCEAL2, TCEAL3, TCEAL4, TCEAL5, TCEAL6, TCEAL7, TCEAL8, TCEAL9, TCEANC, TCEANC2, TCERG1, TCF12, TCF15, TCF20, TCF23, TCF25, TCF4, TCF7L1, TCF7L2, TCFL5, TCHH, TCHHL1, TCHP, TCIM, TCIRG1, TCN2, TCP1, TCP10L, TCP11, TCP11L1, TCP11L2, TCP11X1, TCP11X2, TCTN1, TDG, TDO2, TDP1, TDRD12, TDRD15, TDRD3, TDRD5, TDRD7, TDRD9, TDRP, TEAD4, TEC, TECPR1, TECPR2, TECRL, TECTA, TECTB, TEDC1, TEDC2, TEF, TEFM, TEK, TEKT3, TEKT4, TEKT5, TEKTIP1, TELO2, TEN1, TENM1, TENM2, TENM3, TENT2, TENT4B, TENT5A, TENT5B, TENT5D, TEP1, TEPSIN, TERB1, TERB2, TERF2IP, TERT, TES, TESK1, TESK2, TET1, TET3, TEX10, TEX101, TEX11, TEX13A, TEX13B, TEX13C, TEX13D, TEX14, TEX15, TEX19, TEX22, TEX26, TEX261, TEX28, TEX29, TEX30, TEX35, TEX47, TEX48, TEX52, TEX53, TEX54, TEX55, TEX9, TFAM, TFAP2A, TFAP2C, TFAP2E, TFB2M, TFCP2L1, TFDP1, TFDP3, TFE3, TFEC, TFF1, TFF2, TFF3, TFIP11, TFPI, TFPI2, TFR2, TFRC, TG, TGDS, TGFA, TGFB1, TGFB2, TGFB3, TGFBR1, TGFBR2, TGFBR3, TGFBRAP1, TGIF1, TGIF2LX, TGIF2LY, TGM1, TGM3, TGM5, TGM6, TGM7, TGOLN2, TGS1, THAP1, THAP10, THAP3, THAP5, THAP6, THAP7, THAP8, THAP9, THBD, THBS1, THBS2, THEM4, THEM6, THEMIS, THG1L, THOC1, THOC2, THOC5, THOC6, THOC7, THPO, THRB, THSD1, THSD4, THSD7A, THSD7B, THY1, THYN1, TIA1, TIAM1, TICAM2, TICRR, TIE1, TIFA, TIGAR, TIGD1, TIGD2, TIGD5, TIGD7, TIGIT, TIMM10B, TIMM17B, TIMM21, TIMM22, TIMM23, TIMM23B, TIMM50, TIMM8A, TIMMDC1, TIMP1, TIMP2, TIMP3, TINAG, TINF2, TIPE3, TIPIN, TIPRL, TIRAP, TJP1, TJP2, TJP3, TK1, TK2, TKFC, TKTL1, TKTL2, TLCD2, TLCD3A, TLCD3B, TLCD5, TLE1, TLE2, TLE3, TLE4, TLE5, TLK2, TLL1, TLN1, TLN2, TLNRD1, TLR3, TLR4, TLR7, TLR8, TLX2, TLX3, TM2D2, TM2D3, TM4SF1, TM4SF18, TM4SF19, TM4SF20, TM4SF4, TM4SF5, TM6SF1, TM6SF2, TM9SF1, TM9SF2, TM9SF4, TMA16, TMC1, TMC2, TMC3, TMC6, TMC8, TMCC1, TMCC2, TMCO1, TMCO5A, TMCO6, TMED3, TMED4, TMED7, TMED7-TICAM2, TMED9, TMEFF1, TMEFF2, TMEM106A, TMEM106B, TMEM109, TMEM114, TMEM119, TMEM120A, TMEM120B, TMEM121, TMEM121B, TMEM126A, TMEM126B, TMEM127, TMEM128, TMEM129, TMEM130, TMEM132A, TMEM132C, TMEM132D, TMEM134, TMEM135, TMEM138, TMEM139, TMEM140, TMEM141, TMEM143, TMEM144, TMEM145, TMEM147, TMEM14A, TMEM14B, TMEM14C, TMEM150C, TMEM160, TMEM161A, TMEM161B, TMEM163, TMEM164, TMEM167B, TMEM168, TMEM170A, TMEM170B, TMEM175, TMEM176A, TMEM176B, TMEM178B, TMEM179, TMEM179B, TMEM18, TMEM181, TMEM182, TMEM184A, TMEM184B, TMEM184C, TMEM185A, TMEM185B, TMEM186, TMEM187, TMEM191B, TMEM191C, TMEM192, TMEM196, TMEM200C, TMEM201, TMEM202, TMEM203, TMEM204, TMEM207, TMEM208, TMEM209, TMEM210, TMEM212, TMEM213, TMEM214, TMEM215, TMEM216, TMEM218, TMEM219, TMEM220, TMEM223, TMEM225, TMEM225B, TMEM229A, TMEM229B, TMEM230, TMEM231, TMEM232, TMEM235, TMEM239, TMEM242, TMEM243, TMEM245, TMEM248, TMEM25, TMEM250, TMEM252, TMEM253, TMEM254, TMEM255A, TMEM255B, TMEM258, TMEM259, TMEM263, TMEM266, TMEM267, TMEM268, TMEM269, TMEM270, TMEM271, TMEM272, TMEM273, TMEM278, TMEM31, TMEM35A, TMEM38B, TMEM39A, TMEM40, TMEM41A, TMEM44, TMEM45B, TMEM47, TMEM50B, TMEM51, TMEM52B, TMEM59, TMEM60, TMEM62, TMEM65, TMEM68, TMEM69, TMEM70, TMEM71, TMEM74, TMEM74B, TMEM79, TMEM80, TMEM81, TMEM82, TMEM86A, TMEM87A, TMEM87B, TMEM8B, TMEM91, TMEM94, TMF1, TMLHE, TMOD1, TMOD2, TMOD3, TMPO, TMPRSS11A, TMPRSS11B, TMPRSS11D, TMPRSS11E, TMPRSS11F, TMPRSS12, TMPRSS13, TMPRSS15, TMPRSS2, TMPRSS3, TMPRSS4, TMSB10, TMSB15A, TMSB15B, TMSB15C, TMSB4X, TMSB4Y, TMTC4, TMUB1, TMX3, TMX4, TNC, TNFAIP2, TNFAIP6, TNFAIP8, TNFRSF10A, TNFRSF10B, TNFRSF10C, TNFRSF10D, TNFRSF12A, TNFRSF13B, TNFRSF13C, TNFRSF14, TNFRSF17, TNFRSF19, TNFRSF1A, TNFRSF1B, TNFRSF25, TNFRSF6B, TNFRSF8, TNFRSF9, TNFSF10, TNFSF11, TNFSF13B, TNFSF15, TNFSF18, TNFSF4, TNFSF8, TNIP2, TNK2, TNKS, TNMD, TNN, TNNI3K, TNP2, TNPO2, TNPO3, TNR, TNRC18, TNRC6A, TNRC6B, TNRC6C, TNS3, TNXB, TOB2, TOGARAM2, TOM1, TOM1L2, TOMM20, TOMM22, TOMM40, TOMM40L, TOMM5, TOMM7, TONSL, TOP1, TOP1MT, TOP2B, TOP3A, TOP3B, TOPORS, TOR1A, TOR1AIP1, TOR1AIP2, TOR1B, TOR2A, TOR3A, TOR4A, TOX2, TOX4, TP53AIP1, TP53BP1, TP53I3, TP53INP2, TP53TG3, TP53TG3B, TP53TG3C, TP53TG3E, TP53TG3F, TPBG, TPCN1, TPD52L2, TPD52L3, TPGS1, TPGS2, TPH1, TPI1, TPK1, TPM1, TPM2, TPM4, TPMT, TPO, TPP1, TPP2, TPPP, TPPP2, TPPP3, TPR, TPRKB, TPRN, TPRX1, TPSAB1, TPSB2, TPSD1, TPSG1, TPST1, TPST2, TPT1, TPTE, TPTE2, TPX2, TRA, TRA2A, TRA2B, TRABD, TRABD2A, TRADD, TRAF1, TRAF2, TRAF3, TRAF3IP2, TRAF3IP3, TRAF5, TRAF6, TRAF7, TRAK1, TRAM1, TRANK1, TRAP1, TRAPPC10, TRAPPC11, TRAPPC12, TRAPPC14, TRAPPC2, TRAPPC2L, TRAPPC4, TRAPPC6A, TRAPPC8, TRAPPC9, TRARG1, TRB, TRD, TRDMT1, TRDN, TREH, TRERF1, TREX2, TRG, TRH, TRHR, TRIB1, TRIB2, TRIB3, TRIL, TRIM11, TRIM13, TRIM14, TRIM16, TRIM17, TRIM22, TRIM24, TRIM28, TRIM29, TRIM3, TRIM32, TRIM34, TRIM36, TRIM37, TRIM38, TRIM4, TRIM41, TRIM43, TRIM43B, TRIM44, TRIM47, TRIM49, TRIM49C, TRIM49D1, TRIM49D2, TRIM5, TRIM50, TRIM52, TRIM54, TRIM55, TRIM56, TRIM58, TRIM6, TRIM60, TRIM61, TRIM64, TRIM64B, TRIM65, TRIM67, TRIM69, TRIM7, TRIM73, TRIM74, TRIM75, TRIM77, TRIM8, TRIML1, TRIML2, TRIO, TRIOBP, TRIP12, TRIP13, TRIP4, TRIP6, TRIR, TRMO, TRMT1, TRMT10A, TRMT10B, TRMT10C, TRMT2A, TRMT2B, TRMT44, TRMT5, TRMT6, TRMT61A, TRMT61B, TRMT9B, TRMU, TRNP1, TRNT1, TRO, TRPA1, TRPC4, TRPC4AP, TRPC5, TRPC5OS, TRPC6, TRPM1, TRPM2, TRPM3, TRPM6, TRPM7, TRPM8, TRPS1, TRPV1, TRPV2, TRPV3, TRPV4, TRPV5, TRPV6, TRRAP, TRUB1, TRUB2, TSACC, TSBP1, TSC1, TSC2, TSC22D1, TSC22D3, TSC22D4, TSC22D4-C7ORF61, TSEN54, TSG101, TSGA13, TSHR, TSHZ2, TSHZ3, TSKS, TSLP, TSN, TSNARE1, TSPAN1, TSPAN10, TSPAN12, TSPAN13, TSPAN14, TSPAN17, TSPAN19, TSPAN3, TSPAN33, TSPAN4, TSPAN5, TSPAN6, TSPAN7, TSPAN9, TSPEAR, TSPO, TSPY1, TSPY10, TSPY2, TSPY3, TSPY4, TSPY8, TSPY9, TSPYL2, TSPYL6, TSR1, TSR2, TSR3, TSSK1B, TSSK2, TSSK4, TSSK6, TSTD1, TSTD2, TSTD3P, TTBK2, TTC1, TTC13, TTC14, TTC16, TTC19, TTC21B, TTC23, TTC23L, TTC27, TTC28, TTC29, TTC3, TTC31, TTC32, TTC33, TTC34, TTC36, TTC38, TTC39A, TTC39B, TTC39C, TTC5, TTC7A, TTC8, TTC9B, TTC9C, TTF1, TTI2, TTK, TTL, TTLL1, TTLL11, TTLL12, TTLL2, TTLL5, TTLL6, TTLL7, TTLL8, TTLL9, TTN, TTPA, TTYH2, TTYH3, TUB, TUBA3C, TUBA3D, TUBA3E, TUBA8, TUBB1, TUBB2A, TUBB2B, TUBB3, TUBB4B, TUBB6, TUBB8, TUBB8B, TUBE1, TUBG1, TUBGCP2, TUBGCP3, TUBGCP4, TUBGCP5, TUBGCP6, TUFM, TUG1, TULP3, TULP4, TUSC1, TUSC3, TUT1, TUT7, TVP23A, TVP23B, TVP23C, TVP23C-CDRT4, TWIST1, TWIST2, TWSG1, TXK, TXLNB, TXLNG, TXN, TXN2, TXNDC12, TXNDC2, TXNDC8, TXNDC9, TXNIP, TXNL4A, TXNRD1, TXNRD2, TYMP, TYMS, TYR, TYRO3, TYROBP, TYRP1, TYW1, TYW1B, TYW2, TYW3

Column: Table_1.XLSX-Genes_no_dups_alphabetical-Unnamed_60; Table_1.XLSX-Genes_with_dups_alphabetical-Unnamed_60
Caption: and among those, 5% have ASD, 5% have intellectual disability, and 2.5% have epilepsy (**Supplementary Data**)  Click here for additional data file
Genes (248): BLTP3A, BLTP3B, U2AF1, U2AF1L4, U2AF2, U2SURP, UACA, UAP1, UAP1L1, UBA1, UBA2, UBA3, UBA6, UBAC1, UBAC2, UBALD2, UBAP1, UBAP1L, UBAP2, UBAP2L, UBASH3A, UBASH3B, UBB, UBE2A, UBE2D1, UBE2D4, UBE2E1, UBE2E2, UBE2E3, UBE2G1, UBE2G2, UBE2H, UBE2I, UBE2J1, UBE2L3, UBE2L5, UBE2NL, UBE2O, UBE2Q2, UBE2R2, UBE2U, UBE2V1, UBE2W, UBE2Z, UBE3A, UBE3B, UBE3C, UBE3D, UBE4A, UBE4B, UBFD1, UBIAD1, UBL3, UBL4A, UBL4B, UBL5, UBL7, UBLCP1, UBN2, UBOX5, UBQLN1, UBQLN2, UBQLN4, UBR1, UBR5, UBTD2, UBXN1, UBXN11, UBXN2A, UBXN4, UBXN7, UBXN8, UCHL3, UCHL5, UCK1, UCK2, UCKL1, UCMA, UCP1, UEVLD, UFC1, UFD1, UFL1, UFM1, UFSP1, UFSP2, UGCG, UGDH, UGGT1, UGGT2, UGP2, UGT1A1, UGT1A10, UGT1A3, UGT1A4, UGT1A5, UGT1A6, UGT1A7, UGT1A8, UGT1A9, UGT2A1, UGT2A2, UGT2A3, UGT2B10, UGT2B11, UGT2B15, UGT2B17, UGT2B28, UGT2B4, UGT2B7, UGT3A1, UGT3A2, UHMK1, UHRF2, UIMC1, ULK1, ULK2, ULK3, ULK4, UMAD1, UMODL1, UNC13A, UNC13B, UNC13C, UNC13D, UNC45A, UNC5A, UNC5C, UNC5D, UNC79, UNC93A, UNCX, UNG, UNK, UNKL, UPB1, UPF2, UPF3A, UPF3B, UPK1A, UPK1B, UPK2, UPK3A, UPK3B, UPK3BL1, UPK3BL2, UPP1, UPP2, UPRT, UQCC1, UQCC2, UQCC3, UQCC6, UQCR10, UQCRC2, UQCRFS1, UQCRHL, URB1, URGCP, URGCP-MRPS24, URI1, URM1, USE1, USF1, USF2, USF3, USH1C, USH1G, USH2A, USHBP1, USO1, USP10, USP11, USP14, USP15, USP16, USP17L1, USP17L10, USP17L11, USP17L12, USP17L13, USP17L15, USP17L17, USP17L18, USP17L19, USP17L2, USP17L20, USP17L21, USP17L22, USP17L24, USP17L25, USP17L26, USP17L27, USP17L28, USP17L29, USP17L3, USP17L30, USP17L4, USP17L5, USP17L7, USP17L8, USP18, USP2, USP20, USP21, USP25, USP26, USP27X, USP29, USP3, USP30, USP31, USP33, USP34, USP36, USP38, USP40, USP42, USP45, USP46, USP48, USP5, USP50, USP51, USP53, USP54, USP6, USP6NL, USP7, USP8, USP9X, USP9Y, USPL1, UTP11, UTP14A, UTP14C, UTP20, UTP23, UTP25, UTP3, UTP6, UTRN, UTS2, UTS2R, UTY, UVSSA, UXS1, UXT

Column: Table_1.XLSX-Genes_no_dups_alphabetical-Unnamed_63; Table_1.XLSX-Genes_with_dups_alphabetical-Unnamed_63
Caption: and among those, 5% have ASD, 5% have intellectual disability, and 2.5% have epilepsy (**Supplementary Data**)  Click here for additional data file
Genes (96): VAC14, VAMP1, VAMP2, VAMP3, VAMP7, VANGL2, VAPA, VAPB, VASH1, VASH2, VASP, VAT1L, VAV2, VAV3, VAX2, VBP1, VCL, VCP, VCPIP1, VCX, VCX2, VCX3A, VCX3B, VCY, VCY1B, VDAC2, VDAC3, VEGFC, VEGFD, VGF, VGLL1, VHLL, VIM, VIPR1, VIPR2, VKORC1L1, VLDLR, VMA21, VMO1, VN1R1, VN1R5, VNN1, VNN2, VOPP1, VPREB1, VPREB3, VPS11, VPS13A, VPS13B, VPS13C, VPS13D, VPS16, VPS18, VPS26B, VPS26C, VPS28, VPS29, VPS33A, VPS33B, VPS35, VPS36, VPS37A, VPS37C, VPS37D, VPS39, VPS41, VPS50, VPS52, VPS53, VPS54, VPS8, VPS9D1, VRK1, VRK2, VSIG1, VSIG2, VSIG4, VSIG8, VSNL1, VSTM2A, VSTM2B, VSTM4, VSX1, VTI1A, VTI1B, VWA1, VWA3A, VWA5A, VWA5B2, VWA8, VWC2, VWC2L, VWCE, VWDE, VWF, VXN

Column: Table_1.XLSX-Genes_no_dups_alphabetical-Unnamed_66; Table_1.XLSX-Genes_with_dups_alphabetical-Unnamed_66
Caption: and among those, 5% have ASD, 5% have intellectual disability, and 2.5% have epilepsy (**Supplementary Data**)  Click here for additional data file
Genes (107): WAC, WAPL, WARS1, WAS, WASF1, WASF3, WASHC2A, WASHC2C, WASHC3, WASHC4, WASHC5, WASL, WBP1, WBP11, WBP1L, WBP2, WBP2NL, WBP4, WDCP, WDFY2, WDFY3, WDFY4, WDHD1, WDPCP, WDR1, WDR13, WDR17, WDR18, WDR20, WDR24, WDR25, WDR26, WDR27, WDR31, WDR33, WDR35, WDR36, WDR37, WDR38, WDR4, WDR41, WDR43, WDR44, WDR45, WDR45B, WDR46, WDR47, WDR49, WDR5, WDR53, WDR54, WDR55, WDR59, WDR5B, WDR62, WDR64, WDR7, WDR70, WDR72, WDR73, WDR74, WDR75, WDR76, WDR77, WDR81, WDR83, WDR83OS, WDR86, WDR87, WDR88, WDR90, WDR91, WDR93, WDSUB1, WEE2, WFDC1, WFIKKN1, WFS1, WHAMM, WHRN, WIF1, WIPF3, WIPI1, WIPI2, WIZ, WLS, WNK1, WNK2, WNK3, WNT16, WNT2, WNT3A, WNT5B, WNT7B, WRN, WRNIP1, WSCD1, WSCD2, WT1, WTAP, WTIP, WWC1, WWC2, WWC3, WWOX, WWP1, WWP2

Column: Table_1.XLSX-Genes_no_dups_alphabetical-Unnamed_69; Table_1.XLSX-Genes_with_dups_alphabetical-Unnamed_69
Caption: and among those, 5% have ASD, 5% have intellectual disability, and 2.5% have epilepsy (**Supplementary Data**)  Click here for additional data file
Genes (34): XAGE1A, XAGE1B, XAGE2, XAGE3, XAGE5, XBP1, XCL1, XCL2, XCR1, XDH, XG, XIAP, XK, XKR3, XKR5, XKR6, XKR7, XKR9, XKRX, XPA, XPNPEP1, XPNPEP2, XPO1, XPO4, XPO6, XPO7, XPOT, XPR1, XRCC1, XRCC2, XRCC3, XRN2, XXYLT1, XYLT1

Column: Table_1.XLSX-Genes_no_dups_alphabetical-Unnamed_72; Table_1.XLSX-Genes_with_dups_alphabetical-Unnamed_72
Caption: and among those, 5% have ASD, 5% have intellectual disability, and 2.5% have epilepsy (**Supplementary Data**)  Click here for additional data file
Genes (35): YAE1, YAF2, YARS2, YBEY, YBX1, YBX2, YBX3, YDJC, YEATS2, YES1, YIF1B, YIPF1, YIPF4, YIPF5, YIPF6, YIPF7, YJEFN3, YJU2B, YKT6, YOD1, YPEL1, YPEL2, YPEL3, YRDC, YTHDC1, YTHDC2, YTHDF1, YTHDF3, YWHAB, YWHAE, YWHAG, YWHAH, YWHAQ, YY1, YY2

Column: Table_1.XLSX-Genes_no_dups_alphabetical-Unnamed_75; Table_1.XLSX-Genes_with_dups_alphabetical-Unnamed_75
Caption: and among those, 5% have ASD, 5% have intellectual disability, and 2.5% have epilepsy (**Supplementary Data**)  Click here for additional data file
Genes (518): LDB3, LMBR1, NOAZFP, ZACN, ZAN, ZAR1, ZAR1L, ZBBX, ZBED1, ZBED4, ZBED6, ZBED8, ZBP1, ZBTB11, ZBTB14, ZBTB17, ZBTB18, ZBTB20, ZBTB21, ZBTB22, ZBTB24, ZBTB26, ZBTB3, ZBTB32, ZBTB33, ZBTB34, ZBTB35, ZBTB37, ZBTB41, ZBTB42, ZBTB43, ZBTB44, ZBTB46, ZBTB48, ZBTB49, ZBTB5, ZBTB6, ZBTB9, ZC2HC1A, ZC3H11A, ZC3H12A, ZC3H12B, ZC3H13, ZC3H14, ZC3H15, ZC3H18, ZC3H3, ZC3H4, ZC3H6, ZC3H7B, ZC3H8, ZC3HAV1, ZC3HAV1L, ZC3HC1, ZC4H2, ZCCHC12, ZCCHC13, ZCCHC14, ZCCHC18, ZCCHC3, ZCCHC7, ZCCHC8, ZCCHC9, ZCRB1, ZCWPW1, ZDHHC1, ZDHHC11, ZDHHC11B, ZDHHC12, ZDHHC13, ZDHHC14, ZDHHC15, ZDHHC18, ZDHHC19, ZDHHC2, ZDHHC20, ZDHHC21, ZDHHC23, ZDHHC24, ZDHHC4, ZDHHC6, ZDHHC7, ZDHHC8, ZDHHC9, ZEB1, ZEB2, ZER1, ZFAND1, ZFAND2A, ZFAND5, ZFAND6, ZFAT, ZFHX3, ZFHX4, ZFP14, ZFP2, ZFP28, ZFP3, ZFP30, ZFP36, ZFP37, ZFP41, ZFP42, ZFP62, ZFP82, ZFP92, ZFPM1, ZFPM2, ZFR, ZFTRAF1, ZFX, ZFY, ZFYVE16, ZFYVE19, ZFYVE21, ZFYVE26, ZFYVE28, ZFYVE9, ZG16, ZG16B, ZGPAT, ZGRF1, ZHX1, ZHX1-C8orf76, ZHX2, ZIC1, ZIC2, ZIC3, ZIC4, ZIC5, ZIK1, ZIM2, ZIM3, ZKSCAN1, ZKSCAN2, ZKSCAN5, ZMAT1, ZMAT4, ZMAT5, ZMIZ1, ZMIZ2, ZMYM2, ZMYM3, ZMYM5, ZMYND11, ZMYND12, ZMYND15, ZMYND19, ZNF10, ZNF101, ZNF106, ZNF107, ZNF112, ZNF114, ZNF117, ZNF12, ZNF121, ZNF124, ZNF132, ZNF133, ZNF134, ZNF135, ZNF138, ZNF14, ZNF140, ZNF141, ZNF146, ZNF154, ZNF155, ZNF157, ZNF16, ZNF169, ZNF17, ZNF174, ZNF177, ZNF180, ZNF181, ZNF182, ZNF184, ZNF185, ZNF189, ZNF2, ZNF200, ZNF202, ZNF205, ZNF211, ZNF212, ZNF213, ZNF215, ZNF217, ZNF219, ZNF221, ZNF222, ZNF223, ZNF224, ZNF225, ZNF226, ZNF227, ZNF229, ZNF230, ZNF232, ZNF233, ZNF234, ZNF235, ZNF250, ZNF251, ZNF253, ZNF256, ZNF26, ZNF260, ZNF263, ZNF264, ZNF266, ZNF268, ZNF273, ZNF274, ZNF275, ZNF276, ZNF277, ZNF280A, ZNF280B, ZNF280C, ZNF280D, ZNF282, ZNF283, ZNF284, ZNF285, ZNF286A, ZNF287, ZNF292, ZNF296, ZNF3, ZNF30, ZNF302, ZNF304, ZNF311, ZNF316, ZNF317, ZNF324, ZNF324B, ZNF326, ZNF329, ZNF331, ZNF337, ZNF34, ZNF341, ZNF343, ZNF345, ZNF346, ZNF354A, ZNF354B, ZNF354C, ZNF367, ZNF382, ZNF383, ZNF384, ZNF385B, ZNF385D, ZNF391, ZNF394, ZNF398, ZNF404, ZNF407, ZNF408, ZNF41, ZNF414, ZNF416, ZNF417, ZNF418, ZNF419, ZNF420, ZNF425, ZNF426, ZNF428, ZNF430, ZNF438, ZNF444, ZNF446, ZNF449, ZNF45, ZNF454, ZNF460, ZNF461, ZNF462, ZNF467, ZNF469, ZNF470, ZNF471, ZNF479, ZNF48, ZNF483, ZNF484, ZNF486, ZNF488, ZNF490, ZNF496, ZNF497, ZNF506, ZNF507, ZNF510, ZNF511, ZNF512B, ZNF513, ZNF514, ZNF517, ZNF518B, ZNF519, ZNF521, ZNF524, ZNF526, ZNF527, ZNF529, ZNF530, ZNF532, ZNF536, ZNF540, ZNF541, ZNF543, ZNF544, ZNF546, ZNF547, ZNF548, ZNF549, ZNF550, ZNF551, ZNF552, ZNF558, ZNF559, ZNF559-ZNF177, ZNF560, ZNF561, ZNF562, ZNF565, ZNF566, ZNF567, ZNF568, ZNF569, ZNF570, ZNF571, ZNF572, ZNF573, ZNF574, ZNF575, ZNF576, ZNF580, ZNF581, ZNF582, ZNF583, ZNF584, ZNF585A, ZNF585B, ZNF586, ZNF587, ZNF587B, ZNF589, ZNF592, ZNF594, ZNF595, ZNF596, ZNF597, ZNF598, ZNF599, ZNF605, ZNF606, ZNF607, ZNF609, ZNF618, ZNF622, ZNF623, ZNF624, ZNF626, ZNF630, ZNF638, ZNF639, ZNF655, ZNF658, ZNF66, ZNF667, ZNF669, ZNF670, ZNF671, ZNF672, ZNF674, ZNF675, ZNF679, ZNF680, ZNF681, ZNF682, ZNF683, ZNF688, ZNF689, ZNF691, ZNF692, ZNF695, ZNF696, ZNF699, ZNF7, ZNF70, ZNF703, ZNF705A, ZNF705B, ZNF705D, ZNF705G, ZNF707, ZNF71, ZNF710, ZNF711, ZNF713, ZNF714, ZNF716, ZNF718, ZNF721, ZNF722, ZNF727, ZNF732, ZNF735, ZNF736, ZNF737, ZNF74, ZNF746, ZNF747, ZNF749, ZNF750, ZNF75A, ZNF75D, ZNF764, ZNF768, ZNF770, ZNF771, ZNF772, ZNF773, ZNF774, ZNF775, ZNF776, ZNF777, ZNF778, ZNF780A, ZNF780B, ZNF782, ZNF783, ZNF784, ZNF785, ZNF786, ZNF787, ZNF789, ZNF79, ZNF790, ZNF791, ZNF792, ZNF793, ZNF8, ZNF80, ZNF800, ZNF804A, ZNF804B, ZNF805, ZNF81, ZNF814, ZNF827, ZNF829, ZNF831, ZNF835, ZNF837, ZNF839, ZNF84, ZNF846, ZNF85, ZNF850, ZNF853, ZNF862, ZNF865, ZNF875, ZNF879, ZNF883, ZNF891, ZNF90, ZNF92, ZNF93, ZNFX1, ZNG1C, ZNG1E, ZNG1F, ZNHIT1, ZNHIT3, ZNHIT6, ZNRF2, ZNRF3, ZP1, ZP2, ZP3, ZPBP, ZPR1, ZRANB2, ZRANB3, ZRSR2, ZSCAN1, ZSCAN10, ZSCAN18, ZSCAN2, ZSCAN21, ZSCAN22, ZSCAN25, ZSCAN29, ZSCAN32, ZSCAN4, ZSCAN5A, ZSCAN5B, ZSWIM2, ZSWIM4, ZSWIM6, ZSWIM7, ZSWIM9, ZWILCH, ZXDA, ZXDB, ZYX, ZZEF1, ZZZ3
